Source: Rummagene, which extracts columns of genes from supplementary tables. Genes are given as human symbols even where the study used another organism, and not in the table's order.

Genes (28): ASXL1, BCOR, CALR, CBL, CSF3R, DNMT3A, EZH2, IDH1, IDH2, JAK2, KIT, KRAS, MPL, NF1, NPM1, NRAS, PHF6, PTPN11, RUNX1, SETBP1, SF3B1, SRSF2, STAG2, TET2, TP53, U2AF1, WT1, ZRSR2
Column: 41408_2024_1087_MOESM2_ESM.xlsx-Table_S1-Supplementary_Table_1_List_of_29_myeloid_neoplasm-relevant_genes_detected_by_NGS_in_the_UK_cohort

Genes (29): ABCC2, BIRC3, CD34, EBF3, EFCC1, EVI2A, FBXO21, FCMR, GIMAP2, GIMAP6, GIMAP7, GSAP, GUCY1A1, HECA, HLF, HOPX, ICAM1, LGALSL, LTB, MEF2C, MMRN1, PCDHGA10, RBPMS, SETBP1, SH3BP5, SLC37A3, SLC38A1, TMEM200A, VNN1
Column: 41408_2024_1087_MOESM2_ESM.xlsx-Table_S3-Supplementary_Table_3_Genesets_used_to_calculate_gene_expression_signature_scores

Genes (16): ADGRG1, AKR1C3, ARHGAP22, BEX3, CD34, CDK6, CPXM1, DNMT3B, DPYSL3, EMP1, LAPTM4B, MMRN1, NYNRIN, SMIM24, SOCS2, ZBTB46
Column: 41408_2024_1087_MOESM2_ESM.xlsx-Table_S3-Unnamed_1

Genes (122): ABCB1, ABTB3, ADGRG6, ALCAM, ANK3, ASXL1, ATP8B4, BAALC, BCL11A, BEX1, C2orf69, CACNB2, CALN1, CD109, CFH, COL5A1, CRHBP, CRIM1, CYLD, DACH1, DAPK1, DDX5, DLK1, DNAJB9, DRAM1, DST, DUSP6, EIF5, ELK3, EPC1, ERG, FAM169A, FAM3C, FGD5, FLT3, FNBP1, FOXO1, FRMD4B, GCNT2, GNL1, GUCY1A1, H2AC18, H2BC10, H2BC5, H2BC6, H2BC8, HES1, HLA-DRB4, HLF, HOPX, HOXA5, HOXB2, HOXB3, HSP90B1, HTR1F, INPP4B, INSIG1, IPO11, ITSN2, JUN, KAT6A, KBTBD8, KDM2A, KLF4, KMT2A, KSR1, LONP2, LPP, MAFK, MCTP1, MECOM, MEIS1, MLLT3, MREG, MSI2, MSMO1, MYO5C, NPR3, OGT, OSER1, PAM, PCNX1, PDE10A, PLSCR4, PNISR, PNP, PPP1R16B, PRKCH, PROM1, PTK2, RBM7, RBPMS, RCSD1, RGCC, RIMKLB, RLIM, RNF125, RPL31, RSL1D1, RUNX2, SEL1L3, SLC17A9, SLC25A36, SMARCA1, SMARCA2, SOCS2, SPINK2, SPTBN1, ST3GAL6, TCEAL9, TCF12, TFPI, TMEM107, TMEM200A, TMEM38B, TPT1, WDR91, YES1, ZBTB4, ZDHHC21, ZEB1, ZNF165
Column: 41408_2024_1087_MOESM2_ESM.xlsx-Table_S3-Unnamed_2

Genes (258): ABCC12, AGXT, ALB, ALDH2, ARHGAP32, ARHGAP42, ARHGDIB, ARHGEF28, ARL4C, ASH1L, ATP5F1E, ATP5PB, BAALC, BCL2L11, BRI3, CAMTA1, CCAR1, CCDC136, CCDC181, CCDC185, CCL19, CD164L2, CDIP1, CDK14, CEBPB, CEBPD, CERS4, CFAP36, CHN1, CHRNA6, CHRNB1, CLPS, CMTM6, CNGB1, COBLL1, COL18A1, COL4A1, COPA, CPSF2, CPXM1, CREM, CTNNAL1, CXCL14, CYP2D6, CYP2E1, DAAM1, DAAM2, DCTN1, DDI1, DDIT4, DDX5, DEF8, DNAJB13, DNAJC21, DNMT3A, DOCK2, DUSP5, DYDC1, EEF1B2, EFHD2, EFNA3, EGR1, EIF3A, EIF3E, EIF3F, EIF3L, EMCN, EMP1, ENG, ESR1, ETV1, ETV3, FAM110B, FAM168B, FAM181B, FBXW12, FGA, FGB, FOXB2, FRMD8, FUNDC2, GAPDHS, GATA3, GATAD2A, GEM, GLB1L, GNL1, GPX1, HK1, HLA-DRA, HNRNPR, HOOK1, HOXB2, HSP90AA1, HYAL1, IFI44, IFIH1, IFT81, IGDCC4, IL36A, INPPL1, IQGAP2, IRF7, ITGA3, ITGA9, ITGB2, ITIH5, JADE1, JUN, KCNJ6, KCNK15, KIF5A, KLF2, KLHL26, LAPTM4B, LPAR4, LRRC49, LRRC57, LRRTM4, LTF, LYPD1, MAFF, MARCHF9, MEF2D, MEX3A, MISFA, MMRN1, MNDA, MSI2, MYCBP2, MYH9, MYO10, NCOA2, NFATC2, NFIX, NFKBIA, NFKBIE, NHERF4, NKAIN3, NKX2-8, NR4A1, NR4A2, NRIP1, NRXN1, NRXN3, NSD3, NTRK3, P4HB, PAIP1, PALMD, PARD6G, PCK1, PDC, PDE4B, PDF, PEAK1, PEX11A, PFDN5, PGLYRP2, PITPNC1, PKD2, PLAC8L1, POLR2A, PPP1R9A, PRCD, PRKACB, PRKCE, PRKG1, PSAP, PTGR1, PTPRK, PYGM, RASD1, RBBP6, RBM28, RBX1, REST, RFPL4B, RGS2, RILPL1, ROBO4, RPL10A, RPL36A, RPL37A, RPS3A, RPS6KA3, S100A5, SAMD10, SASH1, SAT1, SCAF11, SEC14L3, SEMA3D, SEMA4C, SEPTIN3, SERPINB8, SGSM1, SIAH2, SKIL, SLC16A5, SLC23A2, SLC25A30, SLC25A6, SLC35F1, SLC41A1, SLIT2, SMAD7, SMARCA2, SMC5, SOCS5, SOS1, SPTB, SREK1, SRGN, SRP14, SULT4A1, SV2A, SYN2, SYT11, TBXA2R, TCF25, TCF4, TCTN2, TGOLN2, TMSB10, TPT1, TRIM61, TRIM9, TSPAN13, TSPAN6, TXNIP, UBA52, UBB, UBC, UBR4, UGGT1, UGGT2, USP34, USP38, VAMP2, VCL, VCP, VLDLR, VPS37A, VWF, WDR1, WNT6, WWC2, YBX1, ZBTB20, ZBTB37, ZC2HC1A, ZC3H12C, ZCCHC7, ZDBF2, ZMYND8, ZRSR2, ZXDB
Column: 41408_2024_1087_MOESM2_ESM.xlsx-Table_S3-Unnamed_3

Genes (169): ABL1, ACVR1, ACVR1B, AKAP8, ANAPC10, ANAPC11, ANAPC4, ANAPC5, ANLN, APBB1, APBB2, ATM, AURKA, BCAT1, BIRC5, BOLL, BRSK1, BUB1, BUB1B, CCNA1, CCNA2, CD28, CDC16, CDC23, CDC25B, CDC25C, CDC27, CDC6, CDC7, CDCA5, CDK10, CDK13, CDK2, CDK2AP1, CDK4, CDK6, CDKN1A, CDKN1B, CDKN1C, CDKN2A, CDKN2B, CDKN2C, CDKN2D, CDKN3, CENPE, CENPF, CETN1, CHEK1, CHFR, CHMP1A, CIT, CLIP1, CUL1, CUL2, CUL3, CUL4A, CUL5, DBF4, DCTN2, DCTN3, DDX11, DLGAP5, DMC1, E2F1, EGF, EPGN, EREG, ESPL1, FASTKD4, FOXN3, FOXO4, GFI1, GFI1B, GML, GSPT1, HSPA2, INHBA, KATNA1, KHDRBS1, KIF11, KIF15, KIF22, KIF25, KIF2C, KNTC1, KPNA2, KRT7, LATS1, LATS2, LIG3, MAD2L1, MAD2L2, MAP3K11, MPHOSPH6, MPHOSPH9, MRE11, MSH4, MSH5, MYO16, NBN, NCAPH, NDC80, NEK2, NEK6, NOLC1, NPM2, NUMA1, NUSAP1, P3H4, PAM, PBRM1, PCBP4, PDS5B, PIM2, PIN1, PKMYT1, PLK1, PML, POLA1, POLD1, POLE, PPP5C, PPP6C, PRMT5, PRUNE2, PTPRC, RAD1, RAD17, RAD21, RAD50, RAD51, RAD51B, RAD51D, RAD52, RAD54B, RAD54L, RAN, RB1, RCC1, REC8, RINT1, SKP2, SMC1A, SMC3, SMC4, SPDYA, SPO11, STAG3, SUGT1, SYCP1, TAF1, TAF1L, TARDBP, TGFA, TGFB1, TIMELESS, TIPIN, TOP3A, TPD52L1, TPX2, TRIAP1, TTK, TTN, UBE2C, USH1C, XRCC2, ZNRD2, ZW10, ZWINT
Column: 41408_2024_1087_MOESM2_ESM.xlsx-Table_S3-Unnamed_4

Genes (124): ABL1, ANAPC1, ANAPC10, ANAPC11, ANAPC13, ANAPC2, ANAPC4, ANAPC5, ANAPC7, ATM, ATR, BUB1, BUB1B, BUB3, CCNA1, CCNA2, CCNB1, CCNB2, CCNB3, CCND1, CCND2, CCND3, CCNE1, CCNE2, CCNH, CDC14A, CDC14B, CDC16, CDC20, CDC23, CDC25A, CDC25B, CDC25C, CDC26, CDC27, CDC45, CDC6, CDC7, CDK1, CDK2, CDK4, CDK6, CDK7, CDKN1A, CDKN1B, CDKN1C, CDKN2A, CDKN2B, CDKN2C, CDKN2D, CHEK1, CHEK2, CREBBP, CUL1, DBF4, E2F1, E2F2, E2F3, E2F4, E2F5, EP300, ESPL1, FZR1, GADD45A, GADD45B, GADD45G, GSK3B, HDAC1, HDAC2, MAD1L1, MAD2L1, MAD2L2, MCM2, MCM3, MCM4, MCM5, MCM6, MCM7, MDM2, MYC, ORC1, ORC2, ORC3, ORC4, ORC5, ORC6, PCNA, PKMYT1, PLK1, PRKDC, PTTG1, PTTG2, RAD21, RB1, RBL1, RBL2, RBX1, SFN, SKP1, SKP2, SMAD2, SMAD3, SMAD4, SMC1A, SMC1B, SMC3, STAG1, STAG2, TFDP1, TFDP2, TGFB1, TGFB2, TGFB3, TP53, TTK, WEE1, WEE2, YWHAB, YWHAE, YWHAG, YWHAH, YWHAQ, YWHAZ, ZBTB17
Column: 41408_2024_1087_MOESM2_ESM.xlsx-Table_S3-Unnamed_5

Genes (9): ASPM, CENPE, CENPF, DLGAP5, MKI67, NUSAP1, STMN1, TOP2A, TUBB
Column: 41408_2024_1087_MOESM2_ESM.xlsx-Table_S3-Unnamed_6

Genes (30): ASXL1, BCOR, CALR, CBL, CEBPA, CUX1, DNMT3A, ETV6, EZH2, FBXW7, GATA2, GNAS, JAK2, KIT, KMT2A, KRAS, MPL, NF1, NPM1, NRAS, PTPN11, RUNX1, SETBP1, SF3B1, SRSF2, STAG2, TET2, U2AF1, WT1, ZRSR2
Column: 41408_2024_1087_MOESM2_ESM.xlsx-Table_S9-Supplementary_Table_9_Genetic_alterations_of_patients_with_low_versus_high_TP53_expression_in_the_discovery_cohort

Genes (22): ASXL1, BCOR, CBL, CSF3R, DNMT3A, EZH2, IDH1, JAK2, KRAS, NF1, NPM1, NRAS, PHF6, PTPN11, RUNX1, SETBP1, SF3B1, SRSF2, STAG2, TET2, U2AF1, ZRSR2
Column: 41408_2024_1087_MOESM2_ESM.xlsx-Table_S10-Supplementary_Table_10_Genetic_alterations_of_patients_with_low_versus_high_TP53_expression_in_the_UK_validation_cohort

Genes (12): ASXL1, CBL, DNMT3A, EZH2, MFSD11, NRAS, RUNX1, SF3B1, SRSF2, STAG1, TET2, ZRSR2
Column: 41408_2024_1087_MOESM2_ESM.xlsx-Table_S11-Supplementary_Table_11_Genetic_alterations_of_patients_with_low_versus_high_TP53_expression_in_the_Spanish_validation_cohort

Paper: PMC11245466
